Gene lists read by software from the paper's tables and supplementary files (Rummagene). Names were converted to human gene symbols, whatever the organism studied; row order is not kept.

Genes (8): BCL2L11, CEP55, SEMA6A, CPB1, WNK2, AMDHD1, FAM20C, HSP90AB1
Column: 12920_2016_235_MOESM4_ESM.xlsx-Table_S14-Unnamed_11; 12920_2016_235_MOESM5_ESM.xlsx-Table_S14-Unnamed_11

Genes (19): NDUFS7, SEMA6A, ALKAL1, HSP90AB1, FAM20C, RIPK3, GRTP1, RPS6KC1, ZNF442, ATP2B4, BCL2L11, CPB1, AMDHD1, KCNG4, CEP55, ENTHD1, WNK2, ZNF846, PRRX2
Column: 12920_2016_235_MOESM1_ESM.docx-3-Gene

Genes (12): ZNF442, WNK2, ZNF691, DNM3, PRKAB2, ZNF846, EPHB1, CPB1, BCL2L11, SYNRG, KDM7A, NDUFS7
Column: 12920_2016_235_MOESM3_ESM.xls-Table_S1-Unnamed_6

Genes (17): G3BP2, NF1, DNM3, NDUFS7, EPHB1, ZNF846, SYNRG, KCNG4, H4C4, BCL2L11, PHLDB2, ZNF442, ZNF691, DVL1, KLHL35, ROCK2, SEC14L1
Column: 12920_2016_235_MOESM3_ESM.xls-Table_S2-Unnamed_6

Genes (9): AMDHD1, ZNF341, SETBP1, HSP90AB1, GRTP1, CEP55, ALKAL1, RESF1, PRRX2
Column: 12920_2016_235_MOESM3_ESM.xls-Table_S4-Unnamed_6

Genes (7): LRIG1, ENTHD1, RPS6KC1, ATP2B4, EML1, CBFA2T3, RIPK3
Column: 12920_2016_235_MOESM3_ESM.xls-Table_S5-Unnamed_6

Paper: PMC5123374
